Paper: PMC7416381
Gene lists read by software from the paper's tables and supplementary files (Rummagene). Names were converted to human gene symbols, whatever the organism studied; row order is not kept.

Column: Supplementary_Data2.xlsx-multi-cox-sig-Table_SII_Independent_prognostic_mRNAs_and_lncRNAs_by_multivariate_Cox_regression_analysis
Caption: 8 lncRNAs were identified to be independent prognostic factors by multivariate Cox regression analysis (**Table SII**)  Supporting Data
Genes (15): TRAIP, CDK1, TUG1, CBX2, CLSPN, SFN, CDC25C, NCAPG, CDCA8, STIL, HAVCR1, CCNF, CENPA, KIF4A, MYCN

Column: ol-20-04-11911.nxml--A_Five-lncRNA_signature
Caption: As a result, a five-lncRNA signature (λ=7.283) and a three-mRNA signature (λ=5.646) were obtained (**Table I**)  Characteristics of the five-lncRNA signature and the three-mRNA signatureIDHCG4NEAT1RFPL1SCBX2CDCA8B, Three-mRNA signatureHAVCR1MYCNSFN
Genes (6): SFN, MYCN, ID1, HAVCR1, CDCA8, CBX2

Column: Supplementary_Data1.xlsx-unicox-infor-sig-Table_SI_mRNAs_and_lncRNAs_significantly_associated_with_OS_by_univariate_Cox_regression_analysis
Caption: Cox regression analysis, 110 mRNAs and 13 lncRNAs were significantly associated with OS (P<0.05, **Table SI**)  Supporting Data
Genes (111): MYCN, CCNF, SLC7A11, CHAF1B, KIF23, CENPE, RAD51, WDHD1, KIF11, KIF14, CENPI, PBK, DLGAP5, RNFT2, GTSE1, KIF4A, HOXD9, GAD1, SPC25, RACGAP1, CENPF, BUB1, HOXD10, FABP6, E2F2, CEP55, NCAPG, CDCA3, PTTG1, KIF2C, CABYR, PRR11, XRCC2, HAVCR1, BIRC5, KIF18B, NEK2, CDC20, TOP2A, DSCC1, FOXM1, RAD54B, CDC7, ERCC6L, TRAIP, ORC1, CCNA2, SHCBP1, CDK1, DNASE1L3, MAGEA6, RAD51AP1, SFN, CENPA, HJURP, MAD2L1, TUG1, MCM10, GLP1R, ECT2, SOX11, CLSPN, TROAP, AURKB, DDN, STIL, MELK, ORC6, KIF18A, BUB1B, TRIP13, CHODL, NEIL3, CDC25A, CENPM, CCNB1, RRM2, DEPDC1, TTK, KIF15, IGSF3, WDR62, CDC6, PDE6A, SKA1, CDCA8, EPS8L3, EXO1, GINS1, PLK1, KIF20A, RAD54L, CDC25C, NCAPH, HMMR, EZH2, MYBL2, CBX2, UBE2C, IGF2BP3, MKI67, RIBC2, POLQ, MAPT, CDT1, MT3, CDC45, KCNJ9, PRDM9, KIFC1, NDC80
